Gene lists read by software from the paper's tables and supplementary files (Rummagene). Names were converted to human gene symbols, whatever the organism studied; row order is not kept.

Genes (425): MSRB1 SH2D1A TLR3 IRF1 IL1RAP CD1D DEFB121 HCK BTK NCF1 IFITM1 PIK3CD JAK3 MBL2 DEFB106B C6 CARD9 DEFB132 JAK2 SPON2 CYBB TIRAP DEFB131A PTK2 BLK DEFB105B ADAM15 S100A8 TRIM13 MARCO MAVS TRIM5 TBK1 PML NLRX1 LGR4 DEFB126 DEFB123 FBXO9 TRIM62 IFNA8 F2RL1 C9 NRROS ELF4 ADARB1 SARM1 SIGLEC14 ABL2 PPP1R14B ADAR TOLLIP ANKHD1 DEFB103A BPIFA1 SERPING1 CYBA SLAMF1 NR1H4 CLEC4D S100A9 SRMS NOD1 TRIM15 DEFB115 IFNA16 BMX C8G HAVCR2 CFH FER IRF5 CASP4 NLRP1 TYROBP CR1 TRIM32 TREM1 TEC MYD88 IFNA7 CRCP IFNL2 CLEC4A TREML1 IL23R TRIL F12 IFNL3 SRPK2 CLEC4E LYN TRIM25 TICAM2 BST2 STYK1 ACOD1 IRGM IFNE TRIM26 TLR5 MAP3K5 POLR3F KRT16 HERC5 IFNA14 NLRP10 DEFB107A YES1 ATG5 IFIT2 DEFA1B FADD AGER TLR10 LY86 C1QC IL36RN NLRC4 IL36G C1QA ZNF683 IGLL5 ZC3HAV1 SLAMF6 C1QB RSAD2 DEFB106A VNN1 HMGB3 CHGA APOBEC3D IFNA21 IFI16 SRPK1 ANG SIRT2 BPIFB1 DEFB4A DEFB113 PRKD1 DEFA6 CORO1A ANXA1 LBP DEFB104B POLR3A POLR3H TRIM21 BCL10 DEFB116 POLR3B TICAM1 MASP2 DEFB110 FGA DEFB114 B2M TNK2 CD244 POLR3K C7 IFNA2 TLR8 IRAK1 GPER1 IPO7 C5 DEFB4B CD84 TRIM56 ITCH IFIT1 TLR1 C3 OAS1 RELB IFNA10 CD14 SIGLEC15 CD55 UNC93B1 DEFB112 VSIG4 DEFB105A C2 SFTPD C4BPB NFKB1 CSK IL36A UBB APOBEC3C PGLYRP2 MEFV PADI4 C1RL POLR3D APOL1 APOBEC3A ISG20 MST1R APOBEC3F SRC NCF2 IFIT5 CD180 TLR7 ARHGEF2 POLR3C DEFB128 ISG15 DEFB1 ZBTB1 C1QBP TRIM4 HMGB2 LGALS3 PGLYRP4 DEFB103B IFIT3 TRIM27 EIF2AK2 S100B KLRC2 IRF3 PRDM1 KLRK1 PGLYRP3 ATG12 DHX58 ZBP1 GATA3 NLRC5 SH2D1B APP LCK NLRP3 PTK2B TRIM35 DDX60 CLEC10A NLRP2B ANKRD17 OTULIN LY96 C8A TRIM31 CD300LB SLPI CAPZA2 DEFA1 POLR3E TRIM8 DEFB134 DEFB125 JCHAIN MID2 CYLD SEC14L1 IFITM2 NCR2 CSF1 PIK3CG PTX3 NOD2 SIRPB1 SERINC3 DEFB119 NAIP IFNL1 APCS TBKBP1 FYN TRIM11 STING1 IFIH1 POLR3G IL36R SMPDL3B IFNW1 IFNA6 CHID1 CFD DEFB118 RIGI ITK PSTPIP1 AKAP8 CHUK RNASE7 IL36B AKIRIN2 PPARG S100A12 SUSD4 C4BPA TRIM14 APOBEC3B DEFB135 DEFB127 OASL DEFB107B FCN1 COLEC12 DEFB129 IFNA13 C1R DEFB104A DMBT1 IFNA1 TRIM28 HMGB1 FES SLAMF7 ABL1 CD6 MAP4K2 TREM2 C4A CAMP CLU MASP1 PYCARD SDHAF4 KLRD1 IFNA17 FCN3 PCBP2 NLRP6 TLR6 PTK6 APOBEC3G CD300E IFNA5 FGB GSDMD TLR2 OAS2 SYK TKFC TNK1 CFP AXL MATK REL CNPY3 IL27 SERINC5 FCGR1A OAS3 S100A7 MX1 TLR9 C4B MALT1 FCN2 DEFB108B AIM2 IL23A CFI LCN2 IGLL1 DDX3X CD46 CAPZA1 APOBEC3H CLEC4M CLEC7A UBA52 SAMHD1 C1S DEFA3 NLRP2 LY9 CFB CGAS TRAF3 CACTIN TRIM38 MR1 PYDC1 TLR4 SSC5D DEFA5 RPS27A BPIFB3 CLEC4C CSF1R ECSIT UBC TIPE2 IL34 C8B JAK1 MIF SAA1 CD209 CLEC5A DAB2IP CRISP3 IKBKG IRAK4 IFITM3 LILRA5 NFKB2 CLEC6A PGLYRP1 IFNA4 CR2 IRF7 TYK2 KLRG1 ZAP70 GZMM DEFB124 FGR RNF135 TRIM10 FRK MX2 RIPK2 IKBKB FCER1G DEFA4
Column: pone.0200652.s001.xlsx-Sheet1-Genes
Caption: on DBS, p = 0.046. The gene names of x-axes are provided in supplementary **S1 Table**  Gene names.Gene names of x-axis of Fig 1 concerning the innate immune response in relation to CMV viral load as continuous variable.(XLSX)  Click here for additional data file

Paper: PMC6053152
